Paper: PMC11787223
Source: Rummagene, which extracts columns of genes from supplementary tables. Genes are given as human symbols even where the study used another organism, and not in the table's order.

Column: 441_2024_Article_3937.nxml-Table_1-Gene
Genes (14): CYP17A1, PRLR, COL1A1, VEGFA, ACTB, CYP11A1, TBP, HSD3B1, AR, LHCGR, CYP19A1, PTGFR, CASP3, STAR
